Paper: PMC7216507
Gene lists read by software from the paper's tables and supplementary files (Rummagene). Names were converted to human gene symbols, whatever the organism studied; row order is not kept.

Column: v1.xml-Table_1-Gene
Genes (7): BICD2 CCDC88C CTNNB1 NIN TACC3 TPR TRIP11
